Gene lists read by software from the paper's tables and supplementary files (Rummagene). Names were converted to human gene symbols, whatever the organism studied; row order is not kept.

Genes (12): AGER CRP GDF2 IGF1 IGF2 IGFBP5 IL6 PLAT RETN SPP1 THBS2 TNFSF10
Column: 12885_2018_Article_4193.nxml--Analyte
Caption: the present study by a Mann-Whitney Rank Sum test (i.e., p ≤ 0.05) (Table **4**)  Biomarker association with VeriStrat classificationCRPIL-6serum amyloid ACYFRA 21-1IGF-IIosteopontinferritinTRAILsNeuropilin-1TPAresistinvisfatinIGF-IsRAGEIL-2Rαthrombospondin-2BMP-9procalcitoninsVEGFR2IGFBP-5IL-8adipsinsHer-2

Paper: PMC5861613
